Paper: PMC10836505
Gene lists read by software from the paper's tables and supplementary files (Rummagene). Names were converted to human gene symbols, whatever the organism studied; row order is not kept.

Column: Supplementary_Data2.pdf-1-Gene_name
Genes (29): ADGRE2, ARHGAP4, BAAT, BMP3, C2CD4B, CAMK2B, CCL20, CD14, CLDN6, CMBL, COL9A2, CSF1, DCDC2, DNAJC12, DOC2A, DUSP5, EPHA7, GLDC, GSTO2, IGF2, IL1B, ITGB6, KLHDC7A, MMP8, NFKBIA, OLFM1, PCDHB2, PPM1N, RASD1

Column: Supplementary_Data2.pdf-2-RGS16
Genes (10): RND1, RNF157, SCNN1A, SLCO4A1, TBX1, THNSL2, TMEM130, TNF, TRAM1, ZNF626
